Source: Rummagene, which extracts columns of genes from supplementary tables. Genes are given as human symbols even where the study used another organism, and not in the table's order.

Genes (5): DRD1, DRD2, DRD3, DRD4, DRD5
Column: cia-15-321.nxml--Locus
Caption: Eleven genes from the dopaminergic synapse pathway exist in our DEGs (Figure 1 and **Table 2**)  Description and Adjusted p-value, of Important Genes Which Involve in Dopaminergic Synapse Pathway Related to OAATF4CREB1GSK3BGNG11GNG8GNAQCLOCKPPP1R1BGNALPRKCGGNB1

Genes (11): ATF4, CLOCK, CREB1, GNAL, GNAQ, GNB1, GNG11, GNG8, GSK3B, PPP1R1B, PRKCG
Column: cia-15-321.nxml--Gene_Symbol

Paper: PMC7061717
